Paper: PMC12465343
Gene lists read by software from the paper's tables and supplementary files (Rummagene). Names were converted to human gene symbols, whatever the organism studied; row order is not kept.

Column: 10020_2025_1348_MOESM9_ESM.xlsx-Table_S1-TFBS
Genes (156): ATF1 ATF2 ATF3 BACH1 BATF BCL11A BCL3 BCLAF1 BDP1 BHLHE40 BRCA1 BRF1 BRF2 CBX3 CCNT2 CEBPB CEBPD CHD1 CHD2 CREB1 CTBP2 CTCF CTCFL E2F1 E2F4 E2F6 EBF1 EGR1 ELF1 ELK1 ELK4 EP300 ESR1 ESRRA ETS1 EZH2 FOS FOSL1 FOSL2 FOXA1 FOXA2 FOXM1 FOXP2 GABPA GATA1 GATA2 GATA3 GTF2B GTF2F1 GTF3C2 HDAC1 HDAC2 HDAC6 HDAC8 HMGN3 HNF4A HNF4G HSF1 IKZF1 IRF1 IRF3 IRF4 JUN JUNB JUND KDM5A KDM5B MAFF MAFK MAX MAZ MBD4 MEF2A MEF2C MTA3 MXI1 MYBL2 MYC NANOG NELFE NFATC1 NFE2 NFIC NFYA NFYB NR2C2 NR2F2 NR3C1 NRF1 PAX5 PBX3 PHF8 PML POLR2A POLR3A POLR3G POU2F2 POU5F1 PPARGC1A PRDM1 RAD21 RBBP5 RCOR1 RELA REST RFX5 RUNX3 RXRA SAP30 SETDB1 SIN3A SIRT6 SIX5 SMARCA4 SMARCB1 SMARCC1 SMARCC2 SMC3 SP1 SP2 SP4 SPI1 SREBF1 SRF STAT1 STAT2 STAT3 STAT5A SUPT20H SUZ12 TAF1 TAF7 TAL1 TBL1XR1 TBP TCF12 TCF3 TCF7L2 TEAD4 TFAP2A TFAP2C THAP1 TRIM28 UBTF USF1 USF2 WRNIP1 YY1 ZBTB33 ZBTB7A ZEB1 ZKSCAN1 ZNF143 ZNF217 ZNF263 ZNF274

Column: 10020_2025_1348_MOESM9_ESM.xlsx-Table_S4-TFBS
Genes (60): ATF2 ATF3 BACH1 BCL11A BCL3 BCLAF1 BHLHE40 BRF2 CEBPB CEBPD CTCFL E2F1 E2F6 EP300 ESR1 EZH2 FOSL1 FOXA1 FOXA2 FOXP2 HDAC2 HNF4A IKZF1 IRF4 JUN JUNB JUND KDM5A MAFF MBD4 MEF2C MTA3 NELFE NFATC1 NFE2 NR2F2 PAX5 POLR3A POLR3G RCOR1 RFX5 RUNX3 RXRA SMARCA4 SMC3 STAT2 STAT3 STAT5A SUZ12 TAL1 TBL1XR1 TCF12 TCF3 USF2 ZBTB33 ZBTB7A ZNF143 ZNF217 ZNF263 ZNF274

Column: 10020_2025_1348_MOESM9_ESM.xlsx-Table_S6-TFBS
Genes (46): ATF1 ATF3 BCL11A BCL3 BRCA1 CCNT2 CTBP2 CTCF ESR1 ESRRA EZH2 FOSL1 FOXA2 GATA2 GTF2B GTF3C2 HDAC2 HNF4G HSF1 IRF3 JUNB KDM5A MAFF MAFK MEF2A MEF2C MYBL2 NFE2 NFYA NR2F2 PBX3 POU5F1 PRDM1 RAD21 RUNX3 SMARCA4 SREBF1 SRF STAT3 STAT5A SUPT20H SUZ12 TCF3 ZEB1 ZKSCAN1 ZNF274

Column: 10020_2025_1348_MOESM9_ESM.xlsx-Table_S8-TF; 10020_2025_1348_MOESM9_ESM.xlsx-Table_S12-TFBS
Genes (12): ATF3 BCL3 EZH2 HDAC2 MEF2C NFE2 RUNX3 SMARCA4 STAT5A SUZ12 TCF3 TRIM28

Column: 10020_2025_1348_MOESM9_ESM.xlsx-Table_S9-Gene_Name
Genes (98): AARS2 ABCG1 ADNP ANKRD11 ANKRD12 AP1G1 ARHGEF7 ARID3A ARID3B ARID5A ARL8B ATL2 ATP2B4 ATP5MC2 ATXN2 BAG6 BBC3 BIRC3 CAMK1D CAPN2 CARS1 CCNL1 CCR7 CHD2 CHMP7 CLYBL COPS7A COPS7B COTL1 CWC25 DDX18 DMAP1 DNAJB6 DSTYK FASTKD4 FOXJ3 FOXP1 GBA1 GRK5 HERC1 HSP90AB1 IL6ST INO80C IQSEC1 IRF9 LMTK2 LYL1 MAD2L1BP MARCHF3 MED23 MRPS31 MSI2 NDUFS7 NFE2L2 OPA1 PIP4K2A PKM PPP1R15A PRKAR1B PRMT5 RAB11FIP1 RASSF5 RFFL RFX1 RPS19BP1 RPS27 RRM1 SDHAF3 SFT2D3 SGK1 SLBP SLC25A46 SNX8 SOCS3 SPAG9 SPNS1 STAT1 STAT3 STX18 TAF12 TBL1X TESC TMEM101 TMEM209 TNFAIP8 TRIB1 TRIP4 TSPAN18 TUBA1C TXN TXNRD1 WDR74 XPO1 XRN1 ZC3H4 ZNF219 ZNF3 ZSCAN25

Column: 10020_2025_1348_MOESM9_ESM.xlsx-Table_S10-up-regulated_genes_in_NO_ID
Genes (79): AARS2 ANAPC5 ARID3A ATP2B4 ATXN2 BAG6 CAPN2 CCNL1 CLIC1 CLYBL COPS7A COPS7B COTL1 CWC25 DENR DNAJB6 DUSP1 DUSP22 EIF4G3 GBA1 GOLGA3 GOT2 GSE1 HSP90AB1 ICAM2 IER2 IER5 INO80C IRF2BP2 IRF8 IRF9 KEAP1 KLF6 LASP1 LMAN2 LY9 LYL1 MACF1 MAP3K5 MAT2A MDP1 MRPS31 MYO9B NDUFS7 NUDT9 NUP210 PFKP PHF21A PHPT1 PIP4K2A PKM PPP1R15A PRMT5 RAB11FIP1 RFX1 RPS27 SDHAF3 SFT2D1 SGK1 SLC16A3 SLC44A1 SNX8 SOCS3 SPATS2L ST6GAL1 STAT1 STN1 TAF12 TESC TMEM101 TMEM209 TRIB1 TRIP4 TSPAN18 TUBA1C TXN TXNRD1 XPO1 ZC3H4

Column: 10020_2025_1348_MOESM9_ESM.xlsx-Table_S10-down-regulated_genes_in_NO_ID
Genes (76): ABCG1 ADNP ANKRD11 ANKRD12 AP1G1 ARHGEF7 ARID3B ARID5A ARL8B ATL2 ATP5MC2 BBC3 BIRC3 CAMK1D CARS1 CCR7 CDKN2C CHD2 CHMP7 DDX18 DMAP1 DMTF1 DSTYK FASTKD4 FOXJ3 FOXP1 GMEB2 GRK5 HERC1 HIVEP1 ID3 IL6ST IQSEC1 IRAG2 JMJD1C KANSL3 LMTK2 MAD2L1BP MARCHF3 MED23 MSI2 NDUFS2 NFE2L2 OPA1 PCBP2 PDIK1L PFKFB3 PIGL POLR3E PRKAR1B PRMT2 PTK2 RASSF5 RFFL RPS19BP1 RRM1 SFT2D3 SLBP SLC25A46 SPAG9 SPNS1 STAT3 STMN1 STX18 TACO1 TBC1D13 TBL1X THOC1 TMEM222 TNFAIP8 UBE2H WDR74 XRN1 ZNF219 ZNF3 ZSCAN25

Column: 10020_2025_1348_MOESM9_ESM.xlsx-Table_S13-Gene
Genes (43): AARS2 ABCG1 AP1G1 ARID3B ATL2 ATP2B4 ATXN2 BAG6 CCR7 CHMP7 CLYBL CWC25 DMAP1 DNAJB6 DSTYK DUSP1 EIF4G3 FOXJ3 GMEB2 GOLGA3 GSE1 ID3 IER2 IER5 IQSEC1 KLF6 LASP1 LMAN2 MACF1 MAP3K5 MED23 MSI2 NDUFS2 PFKFB3 PRKAR1B RFFL RPS27 SNX8 SPAG9 STMN1 TNFAIP8 TXNRD1 XPO1

Column: 10020_2025_1348_MOESM9_ESM.xlsx-Table_S15-gene
Genes (22): ANKRD11 AP1G1 ATXN2 CCNL1 EIF4G3 FASTKD4 HERC1 ICAM2 ID3 IER2 IRF8 KLF6 MRPS31 PDIK1L PPP1R15A RPS27 SLC16A3 TAF12 TRIB1 TSPAN18 XPO1 ZNF3
